Paper: PMC5517520 (part 39 of 64)
Source: Rummagene, which extracts columns of genes from supplementary tables. Genes are given as human symbols even where the study used another organism, and not in the table's order.

Column: 41598_2017_5960_MOESM5_ESM.xlsx-Supplementary_Table_5-Unnamed_292
Caption: (PKSP) search to identify novel putative substrates of these kinases. The resulting search produced 1234**5**  Supplementary Table 5
Genes (267): CCDC158, DACH1, MUC3B, NKTR, PGRMC2, LOC102724594, RSRC2, U2AF1, ATM, FRY, FRMD4A, GPBAR1, SPATA31A7, FAM124B, DHX8, RAD51AP2, NDRG2, PLK4, MED13L, ARL6IP4, HNF4G, LAMA5, SNRNP27, ZDHHC7, TEX22, SMPD3, TMEM132B, BCORL1, ATP5F1B, PIERCE2, DOCK11, TBC1D30, MUC12, TACC2, TRIM27, ZSWIM2, HCN2, CNTNAP3, UNC79, TBP, SEMA5B, GTPBP4, KMT5B, SPATA31A6, RERE, CAMK2A, MRGPRF, BAZ2B, SYT12, NUP214, HYOU1, RBM27, BOD1L1, OLIG3, CCZ1, TRIP12, STPG2, RSRC1, CIROZ, PRPF38B, DAB2IP, ADGRG4, ZNF770, SPANXN4, NCOA6, HTR3D, DLGAP4, MYB, SH3BP5, SH3RF3, MAP3K6, LRTM3, ADGRB3, VWCE, TTLL4, GARRE1, ZNF451, DTNB, NYAP2, AP3D1, TRIM77, MAPT, VTI1B, SRSF5, CDC42EP4, SPECC1L, SRRM3, LRIF1, CFAP65, TDO2, RFX7, SMG1, CARMIL1, ZNF503, MACROH2A1, COL5A1, CLIP3, DTNA, GSE1, PPP6R2, USP31, ZFHX2, GPRIN1, SPATA31C1, RGN, SHCBP1L, TNPO2, PRR36, POGZ, MRGPRD, ZNF827, DDX46, NHS, REPS1, PHF2, PTPRN, TUT7, PEAK1, DENND1A, GCNA, C19orf38, RSRP1, REV3L, PRDM11, USH2A, MAP1B, SYT14, NCOR1, PHC1, LRRFIP1, IVNS1ABP, IRS1, PAIP1, CHD7, ATXN2, TRPM3, TRAPPC10, SRSF7, MLKL, ZFPM2, LRRC53, EZH2, BNIP3, PRKCG, PPIP5K2, SLC1A4, PRKDC, EXOC1, AKAP8, RAF1, ZNF410, ANPEP, NFIX, CCZ1B, RINT1, SYTL3, CDC14B, MISP, HSPH1, MYH1, SRSF11, MNMIP1, ACIN1, INTS12, SMARCA5, DNMT1, PODNL1, CARMIL2, PGCKA1, RPL17-C18orf32, MUC2, MTO1, CATSPERT, SPATA31C2, PIP5K1C, QRICH2, ANKRD34C, CIP2A, PIK3AP1, RFX2, PHTF1, ICE1, U2AF2, LYSMD3, CNTNAP4, RCOR3, HGS, SPATA31A3, PTPRO, ANAPC1, OPRL1, GASK1B, C21orf58, ZDHHC9, SOCS4, PEX11G, UNC13B, SPATA31A1, ERRFI1, ABCC5, DAXX, TMEM245, ASAH2, FILIP1L, FXYD7, ITSN1, HDAC5, MGRN1, GIGYF1, LRP4, INCENP, FANCD2OS, FAM117B, NLRP5, APC, SRRM2, RIMS2, ZRANB2, NFE2L2, PRMT3, HJURP, RAI1, SYT11, SYNJ1, PPRC1, PCDH17, LRFN2, SPATA31A5, MUC16, LMTK1, CCDC14, DLGAP3, TRAF7, WNK1, SPATS1, RBM26, UNC13C, IRF2BP2, GIPC3, CLIP1, PCDH15, ARHGAP26, OR4C6, ATP8A1, ACAD8, PALLD, CNTNAP3B, SLC4A2, ATP7A, CHERP, RASAL3, ATF1, TANC2, ANKS6, TTN, CAMK2D, ANKRD17, KAT6B, FBF1, OBSCN, REEP1, WDR38, WDR62, ZFP82, EP300, SHARPIN, MUC5B

Column: 41598_2017_5960_MOESM5_ESM.xlsx-Supplementary_Table_5-Unnamed_293
Caption: (PKSP) search to identify novel putative substrates of these kinases. The resulting search produced 1234**5**  Supplementary Table 5
Genes (526): POLE3, CBY3, BAZ1A, ENTPD2, MAP3K14, MEIOSIN, GATAD2B, FAM133B, RBM39, MKNK2, PPP6R3, TRPV6, RNPS1, EIF5B, DNAI3, NUFIP1, FCRL4, MAP2, FGD6, SRRM4, H1-8, ZNF592, DNPEP, EMSY, MYL12B, GDF1, NAV2, BRWD1, FIGN, PRPF40A, PAK5, CCDC7, ANKS6, MAPKAP1, CYFIP1, PER2, TULP4, MUTYH, PPP2R5E, MAP7D2, CDK12, MAP4, GATA6, ZNF532, CA14, NRP1, PAGR1, PAK6, MAST3, HERC2, KCNN1, CCHCR1, MAP1A, SRRM1, OSBPL10, CACNG3, RUFY3, GCN1, CCDC157, CYTIP, POC5, RNF217, PCLO, MBTPS2, HNRNPCL3, PLEKHG3, RSRC1, RBM15, RRAGD, AMER1, SLC25A18, UTF1, IL9R, POLK, UBE2D4, EXPH5, HIPK2, RGL2, ZC3H13, MUC16, SRSF4, HNRNPCL1, KMT2A, MILR1, CHAMP1, OR7C1, BDP1, CHD9, GANAB, WTAP, CACNA1G, BCORL1, TCHHL1, SCAF4, UBAC2, ARFGEF3, CHD3, CACNG2, KDM6A, HOXA1, PPARGC1B, HNRNPC, SPAST, MYL12A, FAM149A, C11orf52, FAM111A, GZMK, H1-1, RFXAP, SKOR2, HRH4, ANKRD6, TRMO, RNF115, EMC7, PITPNB, AKNA, PKP1, MAGEB18, AQP5, MUC5B, H2AB2, UTP25, MCM7, DTX1, HOXA3, TMEM127, PNISR, PCDH7, ASCL2, KANK4, RSBN1, GAB1, CDC42EP4, EPC1, CLMP, PPP1R12A, PHLDB2, PHF20, CLASP2, KRT1, CDSN, ZRANB1, PPP4R3B, PKHD1L1, TSC22D1, RTEL1, RGS6, FAM217B, NFATC4, DSP, CDK13, SRRM2, ATRX, PCDH12, ADGRG1, KANK1, PPP2R5A, ITK, CTTNBP2, GATA4, CHD1, BIRC6, ELOA2, NET1, ATG16L2, CNTROB, SH3BP5L, TMEM163, SYNPO2, SORBS3, PLEC, ARRDC2, RBM15B, CACNG4, ZCCHC10, GALR3, TEC, SREK1, KLF14, BTBD10, CCR6, EAF2, PATJ, LIPE, DICER1, CACNA2D3, CEP63, ASXL3, BBS9, FBH1, NKTR, ZDHHC1, DCUN1D5, HAP1, TOP1MT, BICRAL, SCAF11, GRM7, EML2, LHX2, PER1, KRT2, ERCC6L2, PDE7B, DEK, DMTN, NTAQ1, CACNA1H, ASTN1, PHF3, TMEM70, GRID2, CEP350, NAPRT, ARHGAP35, DDX20, DAAM2, HMX3, SHF, IMMT, MARK2, SIGLEC9, H1-2, TBC1D8, DNAAF9, ORC1, CABP4, TCEAL1, MTSS2, ADGRL3, ZRSR2, PPP1R11, TECPR2, TASP1, ZNF608, FRYL, SLX9, HYDIN, BMI1, CCDC9B, IGF2BP3, UNKL, REC8, LUC7L3, SLC38A12, LMNB2, DLGAP1, SEPHS2, IER3, RBM33, MYO18A, HNRNPCL4, MARK3, BRD2, NAV3, STK25, VCPKMT, TROAP, GRM6, WWC1, COL5A3, NPY1R, ANAPC1, GARIN1B, KRT79, SREBF1, ZFC3H1, FZD3, PARP15, YLPM1, ARID1A, MYLK, H1-4, RPUSD2, PEG10, SMAP2, FRS3, NEFL, TULP1, RGS12, DCAF4L2, FRMD6, UTP20, CSTA, HOXA2, PLEKHA4, CENPA, SPEG, ZRANB2, DNAI4, FGF12, PCDHA1, MAP3K21, PADI4, SLC35F4, ARID1B, REEP2, SPTY2D1, CLASRP, TNFAIP2, ITGB5, CCP110, HIVEP2, ZNF358, MAGIX, ESD, PHRF1, ROBO3, CDKL3, GABRA4, LYSMD1, ATOH1, OLIG2, NUP35, ZNF609, RALGAPA1, LNX2, CERS1, SOWAHC, TTC14, PAN3, RASSF8, DIS3L2, FUS, SRSF11, STIM2, NIPBL, GJD4, FRMD4A, TET1, MYL9, TERF2, LENG8, ZNRF3, RPRD2, TBC1D2B, USE1, CHD8, BBX, GABRR1, ARHGAP6, CEP170B, ITPKB, CDRT4, HNRNPA1L2, CLOCK, TRA2B, MCM4, STXBP4, AKNAD1, KRT10, DGKK, MAML2, PCDH9, FAM9A, PDE3A, NKAPL, MECP2, CGNL1, MUC6, REEP1, FAM117B, SRRM3, SLC4A1AP, H1-3, KDM3B, CDCA8, PIK3C2B, CLASP1, HMX1, PRPF4, WNK1, RIMS2, MPHOSPH9, KLHL2, PIEZO2, PRUNE2, SLC22A15, CEP170, DMBX1, NCOA6, BLTP1, PIK3CG, PLXNB1, MTCL3, PTGIS, ZCCHC17, RFX5, TWIST1, THRAP3, GJA1, CWC22, CREBZF, SMC5, CCDC86, SON, PDE4D, SETD1A, DNAJB6, CLK1, CCDC39, PPFIA2, SYNPO2L, CRIM1, ZC3H3, LEMD2, SMARCC2, PCDHA9, UTY, PCDHA10, SPATA24, NUDT15, VEZF1, B4GALNT4, MRPS2, GPATCH8, KIF23, NEB, RAP1GAP2, FLG, AFF3, PITPNM2, BNC1, ZC3H18, GAS1, FHOD3, ALPK2, H1-5, PCDHA6, PNN, WDR75, LBX1, DST, PI4KA, CCDC186, PPP1R12C, VWA8, BICDL2, OTOG, DNAJB9, MEIOB, ARRDC3, RPS16, MLLT1, CCNT2, OTOF, KPRP, PDS5A, SETDB1, AKIP1, OVOL2, ZNF106, CACNG8, TRIM24, VILL, SLIT3, CASK, TRPM4, GMCL1, PLCL1, EEF1D, PAK4, FANCC, DES, ARHGAP39, OR4K3, WASHC2A, PAOX, ACIN1, LRTM3, CABIN1, CCDC28A, MDFI, BOP1, STOX2, LBX2, POLQ, BRCA2, FRMD4B, RUSC2, INVS, LRFN2, ABHD18, TNS3, CBX2, PIKFYVE, FAM153A, SDK1, DMRT3, KIF3A, RACGAP1, RELB, UBQLN4, H2AB1, INPP5J, FOXP3, CIC, ITPRID1, HNRNPCL2, CDC20, MUC2, SULF1, FREM2, RHOA, ECSIT, MBP, NEK4, DDX23, PLXNB2, LMNA, ESPN, MBD5, CYFIP2, CLK2, GSX2, FCMR, COL27A1, USP36, TRPM3, ATXN2L, COMMD3-BMI1, WASHC2C, LRRC4, TTN

Column: 41598_2017_5960_MOESM5_ESM.xlsx-Supplementary_Table_5-Unnamed_294
Caption: (PKSP) search to identify novel putative substrates of these kinases. The resulting search produced 1234**5**  Supplementary Table 5
Genes (122): MUTYH, FRMD4B, SGIP1, ZC3H11B, BTNL8, SLC36A4, MSN, CLK2, DCTN4, CYSLTR1, OR7C1, MRC1, VILL, CHD9, ZNF233, ARRDC3, RBMXL1, RAP1GAP, NKX3-1, CCHCR1, REV1, CEP350, ABHD18, MBTPS2, TTC14, PPP1R12A, ZNF454, ZDHHC1, SRRM2, PPP1R12C, FAT1, CASK, PIKFYVE, LYST, KIAA0586, NOLC1, PCSK4, HTT, HIVEP1, ARHGAP24, POLQ, JCAD, CGNL1, ASPSCR1, INTS10, CLASRP, RIMS1, MRPL35, GJA1, FGD6, KIF26B, CLK3, PDE4D, CYFIP2, CYFIP1, HPD, GMEB1, RGS6, TRARG1, CIMIP6, MACF1, OSBPL10, GPATCH8, RDX, ZDBF2, SRPRB, PNISR, ZC3H3, JPH1, MUC5B, VEZF1, RBM15B, PKHD1, RUVBL1, LIPE, FAM133B, DIS3L2, SMPD3, CDC42EP4, PER1, HPS5, PCDH9, IL9R, MSH6, TBX15, BCAR1, NAB2, PTPRN2, KMT2C, GABRD, CTDP1, EZR, PCDHA12, CIC, BRWD1, BSCL2, ACIN1, ILDR2, PCDHA9, ANKAR, TGFBI, ZC3H11A, APC, CDK12, YLPM1, ZC3H18, BRCA2, DSEL, KDM3A, RNF223, PNN, KMT2A, BTNL3, LIMCH1, FAM124A, EAF2, CHD3, RNF111, RBMX, RALGAPA1, FAM219A, HRH4

Column: 41598_2017_5960_MOESM5_ESM.xlsx-Supplementary_Table_5-Unnamed_295
Caption: (PKSP) search to identify novel putative substrates of these kinases. The resulting search produced 1234**5**  Supplementary Table 5
Genes (14): PHTF2, PLCG1, LPIN2, MET, RSPH6A, MGAT4C, TEC, ACVR2A, RALGAPA1, ZFHX4, NPC2, MDN1, POLR1C, NIPSNAP1

Column: 41598_2017_5960_MOESM5_ESM.xlsx-Supplementary_Table_5-Unnamed_296
Caption: (PKSP) search to identify novel putative substrates of these kinases. The resulting search produced 1234**5**  Supplementary Table 5
Genes (670): MBD5, ANKRD35, NAP1L3, PGR, RIMS1, TFEC, PNMA5, FRY, CACNB2, FREM1, RGPD3, CEP70, FDXR, SATB1, BRD10, APPL1, DOCK2, NDST4, WNK4, DOCK3, RNPC3, KRT1, BAG1, SERPINA9, EBF2, NCOR2, GIGYF2, GYS1, QRICH2, MXRA5, SYNPO2L, CFAP97, SNRNP70, JMY, AUTS2, PPP1R12A, INHBA, PCNX3, ERMP1, PTGDS, HMX2, WWC2, SSRP1, CEP120, TEDC2, SPECC1L, ZDHHC5, NACA2, NFATC4, IDUA, TOP2A, CENPF, CHERP, GRM5, PDZD2, PRKAR1A, CACTIN, PCNT, CFDP1, HYDIN, APOB, RESF1, SRSF2, SCHIP1, SPHK2, CEP350, PBX2, NUDT15, EDC3, PRDM2, KDM4A, LSM11, ACP7, TOX3, REXO1, HSPA8, OLIG1, CUX2, INSYN1, NPHP4, CCNL2, TMEM25, RSRP1, ULK2, CCNL1, ANKRD12, DGAT1, CLASRP, ITPRID2, KRT71, ALMS1, C2CD3, LINS1, LRFN2, GTF2I, SEMA6A, IRF2BPL, PELP1, TMEM131L, AHCTF1, DTL, RBM39, UBP1, BSN, ARID3A, RASGRF1, SMPD3, ZNF875, RSRC1, TTBK2, RBMY1A1, GREB1, NHSL3, ROBO3, TACC3, MYH8, BCAR1, PHLDB2, TEX22, H3C15, PCDHGA2, RBM26, TMEM151A, MAST1, PER3, HSPA6, PNN, CHRNA3, MORC3, RUFY3, CDCA7L, RBMY1C, MYL5, FOXR1, CDCA7, SORCS2, BFSP1, SNCAIP, PPP1R12B, TMEM31, TLE2, CHD9, ARHGEF5, CIAO3, DSP, CYFIP1, NALCN, PCMTD1, ADCY5, BPTF, SLC43A2, H1-6, PDE4DIP, KCNJ6, NFATC1, KMT2C, KRT14, TMEM64, NBEAL2, CPEB1, SLFN14, CCDC9B, CLMP, PAQR6, ATP8B4, TRIP10, ZDHHC8, TLE4, MAST4, OLFM1, RAB11FIP5, XRN1, MAPRE2, ATRX, POU2F2, PAX8, EMD, TLE1, LMF2, SRSF10, LUC7L, SYTL1, CHIC1, VPS35L, USP43, NCOR1, DSEL, RALGAPA1, ASCL2, HSPA1B, BOD1L1, INPP5J, NCK1, SYNRG, ZNF512B, GP1BA, CLEC16A, MED1, H3-5, SENP7, TRPV5, GRIN2B, CEP112, MAST2, REEP4, LYSMD4, LRCH3, SYTL2, SPICE1, CASR, ZDHHC7, RIMS2, KLHDC9, CASP8AP2, CLASP2, DCP2, RLIM, FAM47A, CEP170B, TMPRSS9, EFNB1, ANKFN1, PRR23D2, CRAMP1, ADGRG6, NEFL, AIG1, TLE3, BEND6, PLEC, RGPD8, SRSF12, NECTIN3, TICRR, GLYR1, HRH4, DDX3X, MCC, KCNA6, ALDH6A1, ZSWIM8, STARD9, S100A5, ZNF318, PROM2, SCARF2, SON, JPH4, TOX2, MAGEB2, HNF1A, NHS, OSBPL11, DAB2IP, WHR1, PRPF40A, KLF4, SHANK1, FAAH, NAV2, CCM2, H3-3B, RALYL, MSH3, EVPL, TMEM177, MYO18B, SRRM2, SNRNP27, ORAI1, CAMTA1, RALGDS, LRP12, ABCG1, EIF4ENIF1, HSPA1L, SFI1, ABI3, RBM3, DROSHA, UBQLN1, ASAP3, RAPGEF2, YAF2, TEKT2, TIGD7, PPEF1, TUT1, HCN1, PRRC2B, HSPA2, RGPD5, TRA2A, KRT15, SRRM4, RBBP6, GIGYF1, SRRM1, BEST1, SCAF8, BDP1, FAM193B, MAP3K21, CRYBG3, BCLAF1, BAP1, NOTCH2, TUT7, MBTPS1, TRPM3, FAM120C, SRSF1, PITPNM2, STX7, ARHGAP20, DLG5, FRYL, ARHGEF19, DOT1L, RBM27, SYNGAP1, MCTP1, C4orf50, DDX53, MADD, TOMM22, H3C1, MAST3, PKD1, PLEKHN1, IRS4, EIF3A, SRSF11, AGBL1, ZCCHC17, MTF1, CACNA1H, ARL6IP4, PIK3C2A, DEPTOR, CLIP1, BRCA2, FARP1, MTHFS, PROSER2, C1orf116, PHKA2, MUC17, UBE2E3, ZNF157, ITLN1, PCARE, NRG2, JARID2, RIMS3, PHF2, ECSCR, CIRSR, PARP2, BRWD3, SNIP1, FLNC, H3-4, MAVS, FBF1, H3-3A, ASNSD1, IL4I1, IGSF11, NYAP1, GSX2, METTL22, CREBZF, HJURP, UBE2QL1, SMC1A, PCF11, DDX23, HSPA1A, TOGARAM1, LMTK1, RGPD4, PRR23D1, MPO, GPRC5C, PPP4R2, TMEM127, THAP4, LUC7L2, SRRM3, PDE4B, TNRC6B, PTTG1, AAAS, NACAD, ACOX2, TLK1, DOCK7, NFKBIE, MSRB2, CACNG8, GPR156, SP1, USP35, PLPPR5, U2SURP, ZRANB2, CD163L1, NFE2L1, MAP3K1, NKAP, PRB2, NCOA6, AJM1, ATP8B2, ALKBH5, PCYT1B, TRPV3, PRPF38B, FAM217B, MAP4K4, ZCCHC10, RNPS1, BNIP3L, HJV, MRTFA, NECAB3, MLLT1, AKAP13, CHD4, GAN, TRA2B, IGDCC3, FSIP2, ARHGEF11, MUC19, SP6, BUD13, ARK2N, CNTN6, KIAA0513, CLMN, LRRC46, NFATC2, PPRC1, PCNX1, KBTBD7, SLAIN2, TNIK, TSHZ3, DIO2, NAV1, DVL2, PLEKHG2, FAM107B, USP2, SETD5, GPBAR1, MYO15B, RPS6, RSRC2, TNF, HMCN2, YIPF2, ZRSR2, SLTM, USP51, ZNF2, PNISR, DCANP1, BICRA, SETD1B, PDE2A, SUSD5, MUC4, POR, RBM15, CACNA1E, SRSF3, C2orf78, NRXN2, SPEN, SCAF1, SRSF4, CACNB1, RBMY1D, DDX39A, MON1A, KRABD3, NKD1, SETD2, COP1, SLC2A6, IQSEC2, OLFM4, CLEC14A, HSPB7, RGPD6, SPRY4, WDR74, MAP2, RGPD2, PIK3AP1, LBR, H3-7, ZNF648, TBX3, THRAP3, SLX4, SATB2, GPR87, ASXL3, RNF168, TCEAL1, BCOR, FYCO1, ENTPD6, ZC3H3, SRSF6, RAD51AP2, ARHGAP6, DAB1, MASTL, CBX2, RBMY1F, COL7A1, MTCL3, ERBB2, GATA3, CDH24, TMEM74B, NUP214, PHRF1, TOX, OLIG2, POPDC2, TCTN1, UNC13C, MCPH1, WNK1, HLA-DQA1, POM121C, WIZ, SPEG, ARID3B, CBFA2T2, ARGLU1, MMP14, NKTR, ROBO4, UBR5, SNX17, COL6A5, SIGLEC9, JPH2, IRAG2, SFSWAP, HIP1R, TIPARP, ZFC3H1, IRAG1, MYBBP1A, FOXC1, KCP, IER2, SCAF4, AVPR2, CACNG4, IQSEC1, RBMY1E, EIF2D, CHN2, ZC3H18, ASPSCR1, SYTL5, NFIB, NR1D2, ST6GALNAC1, BAHCC1, RGL2, HIVEP3, ARMC3, AKIRIN1, NSMCE4A, TOPORS, CELSR2, DVL1, PRRC2A, CD1C, SRSF9, MAP3K3, RYBP, TTC14, SLAIN1, NSD1, EXPH5, ACIN1, AASS, PRR29, CD93, DCAF10, SPATA2, CELSR1, ANKS4B, PRB1, SSH1, ATXN7, NES, KRT16, CCAR1, CYFIP2, SRRM5, KIAA1210, KRT10, TBC1D10B, RGPD1, SLC12A5, EVI5L, TPR, DCC, KCTD8, ZNF827, SRSF5, SREK1, USP31, PAXX, SRSF8, KBTBD6, ACADVL, IQCE, SRSF7, PIAS4, ZNF106, PRRT4, RANBP2, ZIC1, GRM2, MUC3A, PLPPR1, ZDBF2, TANC1, DDX46, MSH6, KIF1A, BCL2L11, VASH2, NACA, USP6NL, SAMD10, SCEL, RGS12, CLK2, PRPF38A, CRTC2, BTBD19, POM121, ARID4B, LUC7L3, SH2B1, KLHL1, TSC1, ZNF703, RBMY1B, SHISA3, ZNF185, FBXO41, FAM149A, FAM120AOS, SLC7A6OS, TRIP12

Column: 41598_2017_5960_MOESM5_ESM.xlsx-Supplementary_Table_5-Unnamed_297
Caption: (PKSP) search to identify novel putative substrates of these kinases. The resulting search produced 1234**5**  Supplementary Table 5
Genes (12): DPAGT1, LUC7L, PARP12, CEBPB, CREB1, RPS6KA2, MYO9B, RPS6KA6, ZNF880, CREM, RPS6KA1, RPS6KA3

Column: 41598_2017_5960_MOESM5_ESM.xlsx-Supplementary_Table_5-Unnamed_298
Caption: (PKSP) search to identify novel putative substrates of these kinases. The resulting search produced 1234**5**  Supplementary Table 5
Genes (866): ZSCAN5A, HIPK2, USP21, RREB1, CD6, ZNF716, MGAM2, HIVEP3, PRR14, ZEB1, TSEN54, WEE1, ABI3BP, IRAK1BP1, ACIN1, FRA10AC1, SLC14A1, ZNF319, ZNF561, ZNF440, PCARE, TMEM184B, TMEM181, PLEKHG4B, ZNF777, ZNF333, PLPPR4, STXBP5, ARAP3, SON, ZNF568, ARMCX4, NLRP1, MAP2K4, STXBP5L, DMWD, STPG2, PHKA2, HIF1AN, HMCN2, CDCA7, MTUS2, STBD1, SFSWAP, HERC2, ZNF425, PTGER1, PITRM1, KLF15, ZNF467, PCDHGB1, FBXW7, SPHKAP, C2CD3, UBALD1, EIF2AK2, SDK2, SORCS2, ELMO2, PSMD3, KCNT1, SALL1, SRSF5, SIPA1L1, ZNF57, TAF4, ZNF559, SUN2, DOCK6, CEP350, ZNF296, SH3PXD2A, RNF212B, WDR59, ZBTB48, ZNF426, CDC42BPB, ASH1L, U2SURP, ZNF658, PRPF8, TTBK2, PTPDC1, CLASP2, DBNDD2, KAT6A, CATSPERG, DNAH6, ZFP37, PHF3, CLDN23, MIDEAS, KDM4C, ZNF536, VPS13D, ZNF660, DOLK, TICRR, TBX18, FRMPD2, RSRP1, DOCK7, RIMS1, EPHB3, ABCD4, C4A, ZNF354A, SALL2, ZNF263, TFR2, HDAC7, PNN, BRD3, PHF2, ZNF284, COG6, ZNF253, CYP7B1, EVI5, ZNF341, ZMAT5, RNF213, PRX, CTCFL, CASKIN2, BAIAP2L2, CACNA1E, CPZ, SRRM1, ZNF148, ZBTB49, TOGARAM2, RPUSD2, OR2L3, ENPP2, ATP7B, SHISA8, CARMIL1, ARHGEF18, AGPAT5, CXADR, ZFPM1, TOM1L2, ZNF177, ZNF324B, CABLES1, STRC, LENG8, TBX10, PIK3R4, PRDM1, SORBS2, GSPT1, LOC400499, ULK1, ZNF441, SP8, MYO9A, RUNX1, USP51, MEOX1, PRKD2, ZNF727, KHK, ZNF791, HPS6, IQSEC1, WDR81, MAP7D1, NPBWR1, MUSTN1, TERF2IP, PRPF38B, ZNF14, RPP30, PRMT3, ARHGAP21, FREM3, RAI1, MYO5C, ZNF367, SELENOV, FLCN, CARM1, ZNF697, OR4C3, ZNF517, RASD1, ZBTB7C, KCNB1, OBP2B, C11orf96, FNBP4, FEM1C, THRAP3, CNOT3, FRMPD3, ZNF837, SH3BP4, SRSF7, SEL1L3, SETD1A, OR10C1, ATF6B, SP5, SYNE3, PDLIM4, PLEKHA4, MYOCD, MTMR14, CELA3B, ZSWIM5, OTOG, BLTP1, ZNF10, NDRG4, ZNF461, SALL4, C4B_2, FAM13A, TENM3, POLQ, MYOM3, ZNF574, RERGL, PEX16, OR2L2, CHERP, ZNF823, ANLN, VARS2, SPECC1L, ADD3, ARHGAP24, CYP17A1, ZXDB, VPS13B, TCAF1, ACACA, TTC28, LYSMD2, ARAP1, LDLR, MASP2, SRSF9, TBX3, ZNF8, MTOR, TSLIG2, ZNF699, MUC16, CHD9, DHX38, LILRB4, SRSF4, BCL2L11, WEE2, AEBP2, ZIC4, EXPH5, REPS2, ZNF558, PXN, RIPK4, ZNRF2, RAB3IP, FAT1, SCN3A, TMF1, ABL2, REV3L, CDHR4, HLA-F, INKA2, TOGARAM1, PLEKHG3, TRANK1, ZNF358, MAPT, IDUA, CSMD2, ZNF2, TOPBP1, CHRM5, FRYL, IGSF3, GFM2, FIRRM, KLF13, DRD4, TRIM29, TTF1, ZBTB40, CFAP92, CGNL1, PGR, NUP93, MRPL34, GAB1, ZNF281, ZC3H3, DTX3, C4B, SRSF6, RAP1GAP2, CD163L1, CARD14, PRDM11, EEIG2, PLEC, TWF1, C2CD2L, BFSP2, SP2, KIAA1217, EML1, ROBO4, CCDC183, OR4D6, NPB, ZRANB2, ESYT1, SMG1, CYP3A4, CELSR1, DISC1, PKD1L3, EIF2AK3, OR5M3, TOE1, RPS6KL1, KIF1C, NHSL1, DOCK2, RBAK, ZNF250, MYOC, ARHGAP17, SYNE1, GGA3, NCAPH2, NAV2, SH2B2, ZNF726, CCDC125, SCAF8, RFX7, ABI1, C22orf15, KRT25, IGF2R, GLI2, APPL1, TEX2, PLEKHH2, KLF11, DAB2IP, ZNF197, EEIG1, NSRP1, ZNF260, VILL, UBL7, LIPT1, IRS4, FRMD5, SCHIP1, ZEB2, HOXA1, ZNF559-ZNF177, CLIP1, NFATC4, CPNE2, CLASRP, CD248, GRIP1, ARHGAP19, SRRM2, KIFC3, IKZF2, R3HDML, RPL8, NDRG1, NFASC, SNAP47, NFKBIE, MATR3, MRPL1, HEG1, ITPR2, TRA2A, TNK1, CASR, GCM1, PKHD1L1, SPG11, TIMM50, ACAP3, ZBTB24, PLEKHA7, NEMP2, RASGRP2, YDJC, GIGYF1, ANK2, PRR19, NOVA1, FLNC, OR4C15, PPFIA1, BIN2, ZNF470, SRSF8, MAGEB6B, C1orf216, AMBRA1, ZNF845, GPR153, PCLO, SHROOM3, ACACB, SHISA2, ZNF266, PACS2, OLIG3, NKTR, ZNF571, CACNA1B, ZSCAN5C, OSBPL10, ZNF628, LSM11, ZC3H18, MAP4K4, ZNF831, PUM1, NOVA2, GPR162, GRIN2D, RXRG, NHERF4, ZNF12, KLF4, RBM15B, ASTE1, FHOD3, NCOA4, ZNF763, OR13C4, PTDSS1, ZNF569, CNTN4, EPHA1, STXBP1, MICAL3, JPH3, PHF8, ZFP64, ZFP62, SYT17, CDK17, SRGAP3, ZNRF1, CLASP1, UBR5, RIPOR2, UBR1, CHST10, TRAK2, SRSF1, SNURF, OTUB1, TRARG1, ZNF599, ZNF395, ZIC1, SCRT2, ZKSCAN7, OR4D9, KCNAB3, ZNF91, MSL2, ALG11, ZNF711, CCDC8, ZNF93, ZNF554, CDH1, F11R, WNT10B, GSPT2, RAD51AP1, AGXT, DHX34, OXGR1, BAZ1B, ANKRD27, KANK2, RGL1, FAM124A, ZNF20, PIGR, ZNF433, NCKAP1, ZNF778, RAB11FIP1, SYN2, ZNF625, SRRM4, PNISR, FAM13B, S1PR2, MEF2B, SRSF10, ZBTB7B, FAM161B, ZNF479, SOWAHA, ANKS1A, POMZP3, KCTD16, AOAH, ZNF106, KLC4, SELPLG, MAPK8IP2, NOTUM, AP1S3, KIAA0930, PRICKLE2, GRAMD2B, SPAG9, MKI67, TTN, NUDT1, ZNF846, CTCF, GLIS1, ZNF408, PHACTR3, CDK13, EIF4ENIF1, ABHD2, NCBP3, ZSCAN32, RSF1, CYP26A1, FTO, RIN2, ZNF84, USP8, CLEC11A, ZNF560, OIT3, SLC8B1, PIWIL4, RASD2, FAM149B1, ZNF317, LNX1, ZXDA, KRT8, TSPOAP1, TTLL9, FHIP1B, TBC1D7, NDRG2, CFAP44, PRDM5, DOCK5, AIRE, ZNF195, ZNF875, RSRC1, VAX1, IRS1, SLC35H1, S1PR5, BRWD3, USP50, ZXDC, CCDC24, IMPDH1, RPS16, FAM8A1, AFAP1L2, PLIN1, ZNF878, SPEG, OR4C45, DEFA6, GLI3, CCDC186, MTG2, SORBS1, PLEKHG2, RHPN1, CTC1, TMEM64, GALR1, CCSER1, RSRC2, GREB1L, NCOA3, CATSPER1, KLF2, AAAS, ANAPC1, TSC2, CCNL2, KLF16, SP9, FGFR1, NTAQ1, FAM151A, DMRTA1, LYAR, A1BG, DENND5B, NOP58, SHANK1, STOX2, WDFY3, QTRT2, AMFR, PIGO, SLC41A3, FAM53B, CAMK1G, ZNF717, SYNRG, CTNNB1, ZNF555, HECW1, PODXL, PHKA1, CMTM8, TENM2, SRRM5, MED12L, DLGAP4, STIMATE-MUSTN1, CEP131, PNRC2, EFCAB3, PAPOLG, SASH1, KIAA0825, CFC1, CHD1L, POU2AF2, RESF1, UNC80, ZIC5, KIF4A, RACGAP1, PDE3B, SRRM3, OR2L8, IKZF4, STARD8, CACNA1H, SALL3, ULK4, BCL6B, GOLGB1, PHRF1, IKZF3, INTS2, DLGAP3, CAPN15, ZNF543, PKD1, ADM2, SPEN, ZNF668, SH2D3A, GTF3A, NEK9, IRS2, CELA3A, IKZF1, PAIP2, FLNA, NPTXR, NDUFC1, CHADL, GLI1, ZBTB46, FIZ1, ZFP69, LUZP1, ZNF121, STK10, ZNF37A, RASAL2, ZFP1, ARGLU1, EML3, GRHL2, ZNF774, FGFR3, ZNF852, RARS2, RASAL1, CFC1B, SETD2, IL9R, ZFP36L1, LAG3, ZNF182, GIN1, C1QTNF4, ZNF526, SCARF1, KDM5C, PRKCA, ALS2, LIMD1, ARHGAP45, MARF1, ZSWIM8, SPPL2B, TRA2B, RETREG3, DLAT, KCNQ1, TRPV1, FARP1, ZNF318, ATAD2, LOX, ZNF217, MCC, CSMD1, MAP2K7, MTCL2, SLC4A11, SPATA2, RBM27, KLF5, ALG8, PLEKHA6, ZNF443, GRIN3B, RCC1, ERMARD, ZNF771, CCDC142, NR4A3, GLIS3, CDCA7L, FDX1, FGR, ADCY8, CHD1, BCLAF1, OR2L5, REST, PTPN4, PRR36, DGKG, RUBCN, CARMIL3, RP1L1, KSR1, CPAP, ANKRD12, SPECC1, MRGPRD, SHE, ANGPTL4, CSF1, WNK4, ACAN, ZNRF3, ZNF891, ANKRD34A, SCAF4, UBQLN4, TTC39B, ZNF544, PHLDB2, ASAP1, ZNF48, CTNND2, PIGB, CCDC69, MTFR1, ASTN2, CFAP97, MRPL27, MROH6, PRSS56, CIZ1, RCE1, DDX46, ERICH3, IKZF5, RNF6, MADD, RNF31, KIF26B, TTC16, PPARGC1B, RBM15, MYO3B, SLITRK4, UBE4B, DENND3, SYCP2L, ZNF746, LAMA4, ZNF202, WNK2, CTHRC1, ZIC3, ZNF592, IGSF21, RAB11FIP5, RSPH3, EVI5L, CCNB2, TMEM39B, MEPCE, NTRK1, HUNK, TUT1, NEDD4L, ENTREP1, PANK4, KMT2A, TBCEL, DYNLT4, ZDHHC16, ERBIN, UCKL1, SRSF3, SVIL, LEMD2, DLGAP1, ZNF268, CACTIN, FBRSL1, GMIP, SREK1IP1, ABHD17A, PHLDB1, ZNF324, RNPS1, LAPTM4B, KLF1, HINT1, DAPK3, SEM1, EFS, OR5M9, GLI4, PLEKHA1, SCRT1, CCR6, INPPL1, RBM39, ZFC3H1, ZIC2, PRPF40A

Column: 41598_2017_5960_MOESM5_ESM.xlsx-Supplementary_Table_5-Unnamed_299
Caption: (PKSP) search to identify novel putative substrates of these kinases. The resulting search produced 1234**5**  Supplementary Table 5
Genes (6): WWP1, FLII, TRMT2A, GSK3B, WWP2, ITCH
